Paper: PMC13754571
Source: Rummagene, which extracts columns of genes from supplementary tables. Genes are given as human symbols even where the study used another organism, and not in the table's order.

Column: 41588_2026_2781_MOESM3_ESM.xls-supplemental_table_1-gene
Genes (193): ATP1B3, G0S2, ARL6IP5, TPI1, GZMH, CYTIP, CD99, S100A11, FABP5, NKG7, HOPX, NME2, LDLRAD4, PFN1, RBPJ, IFNG, PGK1, ITGAE, PDIA3, EVL, SPTAN1, ITM2C, TNFRSF18, HLA-DRB5, GZMB, MT2A, CAPZB, PSMB8, NUCLEOLIN, ZNF683, KLRD1, CTSW, G3BP2, LGALS3, KLRC1, CRIP1, MYL12A, ARID5B, PKM, NELL2, CTLA4, HLA-DQB1, BTF3, CXCL13, GEM, CORO1A, HPGD, COTL1, H3-3A, TYROBP, LSP1, PPDPF, B2M, VCAM1, GYPC, HLA-DPA1, ELOB, YBX1, HNRNPK, CACYBP, MSN, RGS1, RAC2, CD63, CCL4, PDE3B, MYL6, CYBA, ENTPD1, SOD1, CAMK4, KLRC2, LY6E, PTPN22, ZBTB1, H3-3B, ITK, CDC37, TPM3, SNX9, PGAM1, S100A6, GBP5, TMSB4X, GNLY, UBB, CCL5, ALOX5AP, SPOCK2, CLIC1, NIBAN1, ZC3HAV1, PLAAT4, RHOA, ATP5MG, XCL2, MIF, CD96, DOK2, GAPDH, SLC7A5, HMGB2, CHN1, HLA-A, TSC22D3, CDC42, HLA-DRA, PDCL3, CD7, RAP1B, PDE4D, TMSB10, ANKRD28, KIR3DL1, MYH9, GSPT1, RYR2, ATP8B4, CXCR6, THEMIS, PTMA, FYB1, CLEC2D, PTPRCAP, PSMB9, CCL3, NACA, KRT86, FTL, CREM, CD2, PDCD1, HLA-DRB1, RABAC1, SET, IL2RG, CD8A, PTPN13, SMAP2, CBLB, AKAP13, CD3E, HCST, LGALS1, SOX4, ACTG1, IL17A, CD52, PSME2, ACTB, KIR2DL3, GZMA, SERF2, MBNL1, ATP5F1E, CLEC2B, KIR3DL2, PSME1, ATP5MC3, CD74, HLA-DPB1, IQGAP1, GPBP1, TANK, ENO1, SAMSN1, CD3G, CFL1, PRF1, APBB1IP, CSF1, LAG3, S100A4, FKBP5, HMGB1, RESF1, RAB27A, UBL5, XCL1, OAZ1, DYNLL1, H2AZ2, RORA, SH3BGRL3, CDK6, PLIN2, CD3D, ETS1, LCP1, HLA-B, KLRK1, NR3C1, CELF2

Column: 41588_2026_2781_MOESM3_ESM.xls-Sheet1-gene; 41588_2026_2781_MOESM4_ESM.xls-extended_data_table_2-gene
Genes (81): NELL2, SNX9, BTF3, CD99, ATP5F1E, SOD1, RABAC1, HMGB2, NACA, MBNL1, ITM2C, PDCD1, OAZ1, CD8A, SLC7A5, GBP5, KLRD1, ZBTB1, LDLRAD4, CLEC2D, CLEC2B, ATP8B4, TSC22D3, ARID5B, HLA-DRB5, PDIA3, S100A11, CAMK4, CD3E, CYBA, KLRC1, NME2, PTPRCAP, DYNLL1, ENO1, ATP1B3, HCST, RESF1, NUCLEOLIN, RORA, HPGD, KLRK1, HOPX, TYROBP, CREM, UBL5, CDK6, H3-3B, GPBP1, APBB1IP, VCAM1, H2AZ2, SPTAN1, CHN1, CSF1, HNRNPK, TPM3, PTPN13, CD3G, NIBAN1, DOK2, HLA-DQB1, GYPC, PLIN2, RAP1B, PSMB8, ATP5MG, KIR3DL2, MYH9, CDC37, PDE4D, G3BP2, CELF2, SET, GSPT1, ELOB, H3-3A, CDC42, ZC3HAV1, PSMB9, ATP5MC3
